Paper: PMC13336030
Gene lists read by software from the paper's tables and supplementary files (Rummagene). Names were converted to human gene symbols, whatever the organism studied; row order is not kept.

Column: ADVS-9999-e75885-s001.docx-2-Name; ADVS-13-e75885-s001.docx-2-Name
Genes (7): CREM, CDH1, VIM, KRT7, XRCC5, MUC6, CDH2
